Gene lists read by software from the paper's tables and supplementary files (Rummagene). Names were converted to human gene symbols, whatever the organism studied; row order is not kept.

Genes (428): AADACL3, AASS, ABCD1, ABHD4, ABI1, ABTB3, ACOXL, ACTN1, ACTN4, ADAMTS16, ADAMTS4, ADAR, ADCK2, AIG1, AKAP1, AKAP7, AKIRIN1, AKT1, ALAS1, ALG6, ALKAL2, ALPG, ANK1, ANKHD1, ANKRD24, ANKRD34B, AP1S1, AP1S3, ARF1, ARFGEF1, ARHGAP23, ARHGAP45, ARHGEF16, ARHGEF5, ARMCX2, ARTN, ATP2C1, B3GALT5, BATF3, BCL2L1, BDNF, BICD1, BICDL2, BNC2, BNIP3, BSPRY, C16orf54, C1orf210, C3orf80, CA4, CABLES1, CALM3, CARD10, CBL, CCDC172, CCDC6, CCNJL, CD24, CD2AP, CD44, CD70, CDADC1, CDC16, CDC37L1, CDC50B, CDCP1, CDH1, CDR2, CECR2, CENATAC, CH25H, CHKA, CHP2, CHRNA9, CLDN6, CLIP1, CLMB, CMTM4, COBL, COL13A1, COL7A1, COMMD8, CPNE7, CRB3, CRIM1, CSMD2, CSNK1A1, CSNK1A1L, CTDSPL, CTNNA1, CTTN, CTTNBP2NL, CXADR, CXCL5, CYP20A1, CYP2S1, DACT1, DAZL, DBNDD1, DCAF17, DDAH1, DGKA, DIAPH3, DIDO1, DLEU7, DMXL1, DNAH5, DNAJC21, DOCK2, DOCK5, DPPA3, DPYSL3, DTNA, EBI3, EDIL3, EFNA4, EIF2AK2, EIF2AK4, ELOVL7, EMP3, EPB41L4B, EPCAM, EPS8L2, ERAS, ESRP1, EVC2, EXD2, EXOC2, EXTL3, EZR, FADS6, FAM110C, FAM162B, FAS, FAT1, FBXO2, FGD5, FGF1, FGF2, FHDC1, FHIP1A, FLNB, FLT1, FRAT2, FREM1, FURIN, FUT1, FUT4, G3BP2, GABRD, GAL3ST3, GALNT3, GALNT7, GAPDH, GARIN1B, GCNT4, GDPD5, GFPT2, GHRHR, GJC1, GLS2, GNA12, GNPAT, GNPTAB, GOLPH3L, GON7, GRB7, GRIN2D, GRPR, GULP1, H2AC20, H2AC6, H2BC21, HAS3, HELB, HERC4, HHIPL1, HIBCH, HMOX1, HTR1D, HTR3A, IBTK, IDO1, IFFO2, IGFBP6, IL20RB, IL27RA, INO80D, IQGAP1, IRF2BPL, ITPR3, ITPRID1, ITSN1, IVNS1ABP, JARID2, JAZF1, JMJD1C, KCNF1, KCNMB4, KDM2B, KDM4A, KDM4C, KLHDC7A, KREMEN2, LACTB, LARGE2, LARP1, LARP1B, LDHA, LITAF, LPAR6, LRAT, LRIG1, LRIG3, LRRC8E, LY6K, MAB21L4, MAMDC2, MATK, MBD4, MCC, MCOLN2, MCTP1, MDFI, MDM2, ME2, MFHAS1, MFSD6L, MGA, MGAT4B, MICALL1, MINK1, MMP25, MRGPRF, MT1X, MT2A, MTMR12, MYCT1, MYO10, MYO1C, MYO1E, MYO5C, N4BP3, NACC2, NAV3, NECAB1, NECAP2, NECTIN1, NEFH, NGFR, NGLY1, NIBAN1, NPC1, NRIP3, NRN1L, NTNG1, OCLN, OGFRL1, OLFML3, OSBPL10, OTUD7B, P2RX5, PAN3, PAQR5, PCDH1, PCDHA11, PCDHA12, PCDHGA6, PCDHGB1, PDGFB, PDP1, PDPN, PF4, PGK1, PHC1, PHF19, PIF1, PIK3CD, PIK3R1, PIP4K2A, PIP5KL1, PIPOX, PISD, PKD2, PLAU, PLIN2, PLPP1, PLS1, PLSCR2, PLXNA2, POLR2M, PPL, PPM1B, PPP1R16A, PPP4R1, PRAG1, PRIM2, PROKR2, PROSER1, PRSS22, PRSS8, PSMB9, PTAFR, PTAR1, PTK7, PTPN14, PTPN4, PTPN6, RAB15, RAB19, RAB5A, RAP1GAP2, RAPGEF1, RASAL2, RASL11B, RASSF10, RB1CC1, RBBP8, RBM47, RBP7, RIMS2, RIPOR3, RMND5B, RNF144B, RPL12, RPS28, SACM1L, SCNN1A, SDC2, SDHAF1, SEC14L1, SEL1L3, SEMA6A, SERINC5, SERPINB4, SERPINE1, SETX, SGPL1, SH2D5, SHFL, SHISA5, SIN3B, SIPA1, SKIC8, SLC15A3, SLC16A10, SLC24A2, SLC25A21, SLC25A3, SLC29A1, SLC46A3, SLC4A11, SLC7A11, SLC7A8, SLCO4C1, SMG1, SMIM26, SMOX, SNAPC5, SNX18, SOCS4, SPP1, SQSTM1, SSR2, SSTR1, STEAP2, STX3, SWAP70, SYK, SYT2, SYT6, TAP1, TAP2, TEK, TENT5B, TERF1, THY1, TIPE1, TJP1, TJP2, TLK1, TMEM200A, TMEM64, TMTC1, TNFRSF12A, TNFSF11, TNRC6A, TPCN2, TPI1, TRIM22, TRIM25, TRIM56, TRIM8, TRIO, TRNP1, TSEN2, TSHZ3, TXNRD2, UBE2W, UFSP1, UGP2, UGT3A2, ULK4, USO1, USP32, USP48, USP9X, UST, VASP, VCF2, VGF, VRK2, WASL, WEE1, WNT3A, XKR6, YES1, ZC3H7B, ZNF398, ZNF462, ZNF483, ZNF488, ZNF524, ZNF644, ZNF714, ZNF75D, ZNF860, ZYG11A
Column: Table1.csv--DEGs_for_mesoderm_induction
Caption: from the Bioconductor project for R with standard procedures (Smyth, 2004; R Core Team, 20**1**)  DEGList.csv includes all detected stage-specific DEGs  Click here for additional data file

Genes (1227): ABCE1, ABHD12B, ABHD5, ACADVL, ACCS, ACOT7, ACP1, ACP5, ACP6, ACSF2, ACTA2, ACTC1, ACTL6A, ADA2, ADAMTS2, ADCK5, ADCY6, ADD1, ADPRHL1, ADRM1, AFG3L2, AHSA1, AIDA, AIMP2, AIRIM, ALDH18A1, ALG10B, ALKBH1, AMD1, AMHR2, AMIGO1, ANGPTL4, ANKMY2, ANKRD26, ANOS1, ANXA5, AP1M2, AP2M1, AP2S1, APIP, APTX, ARF6, ARFIP1, ARHGAP11A, ARHGDIA, ARHGEF17, ARHGEF6, ARIH2, ARL15, ARL2BP, ARL5A, ARMC6, ARMCX6, ARPC2, ARPC4, ARRB1, ARRDC3, ASF1A, ASH1L, ASPH, ATAD2B, ATF7IP, ATP11C, ATP1B3, ATP5MC2, ATP6V0A2, ATP6V1E1, ATP6V1G1, ATPSCKMT, AUNIP, AUP1, AURKB, AXIN1, B9D1, BACE1, BAG2, BAK1, BAX, BBS2, BCAP31, BCAS2, BCAS3, BCCIP, BCL2L12, BCL9, BCO2, BCORL1, BEND3, BLTP1, BMF, BMP7, BRCA2, BRIX1, BTG1, BUD23, BUD31, BZW1, C11orf24, C14orf119, C1orf21, C1orf54, C1orf94, C9orf78, CA10, CACNA1D, CACNG6, CACYBP, CADM1, CALCOCO1, CALM1, CALR, CAMK1G, CAMK2A, CAND1, CAP1, CARM1, CARS1, CASP3, CASP6, CASZ1, CBLB, CBLN3, CC2D2A, CCDC102A, CCDC102B, CCDC137, CCDC47, CCDC59, CCDC8, CCDC86, CCNC, CCNH, CCNL2, CCR10, CCT2, CCZ1, CD2BP2, CD320, CD34, CDC20, CDC45, CDC6, CDCA5, CDK14, CDK2AP1, CDK2AP2, CDK7, CDKN3, CDNF, CELF2, CENPM, CENPN, CENPQ, CEP20, CEP70, CERS6, CETN3, CGB7, CHAC2, CHAF1A, CHAF1B, CHCHD1, CHEK1, CHIC1, CHKB, CHMP1A, CHMP2A, CHORDC1, CHPT1, CHRAC1, CHRD, CIAO2A, CIMAP1B, CIRBP, CISD2, CITED2, CKM, CKS2, CLCN5, CLDN18, CLEC2L, CLGN, CLINT1, CLN8, CLP1, CLPTM1L, CMAS, CMTM5, CNBP, CNDP2, CNOT9, CNTN4, COG2, COG6, COL6A6, COLQ, COMMD4, COMTD1, COPS3, COQ10A, COQ2, COQ9, COX16, CPAP, CPNE4, CPOX, CRAT, CRCP, CREBRF, CRELD2, CRIPTO, CRK, CRLF1, CRPPA, CRTC1, CSRP2, CTDP1, CTSC, CTU2, CXCR6, CXXC1, CXXC4, CYB561, CYB5D2, CYB5R2, CYP51A1, CYSLTR2, DAB2IP, DACT3, DAD1, DAXX, DBI, DCAF5, DCAF8, DCP1A, DCTN5, DDX1, DDX10, DDX18, DDX23, DDX49, DDX56, DENR, DGKB, DHRS12, DHX15, DHX29, DHX32, DHX37, DIAPH1, DIMT1, DIP2A, DIP2B, DIS3, DIS3L2, DIXDC1, DKC1, DLGAP5, DNAAF5, DNAH6, DNAJA2, DNAJA3, DNAJC5G, DNAJC6, DNLZ, DNTTIP2, DOCK9, DOLPP1, DPF3, DPH3, DPM2, DPP3, DRAM2, DSC2, DSCAM, DSCC1, DSN1, DSP, DYNC1I1, DYNC2I1, DYNC2LI1, DYSF, ECD, EEF1A2, EEF1E1, EEF2KMT, EFEMP2, EFHD1, EGLN2, EIF2B2, EIF2B3, EIF2S1, EIF3A, EIF4A3, EIF4E, EIF4G1, EIF4G2, EIF5AL1, EIF6, ELOA, EMB, EMC4, EMG1, EPB41L4A, EPHB3, EPHX1, EPHX2, EPN3, EPOR, ERH, ERI1, ESCO2, ETF1, EVC, EXOSC1, EXOSC3, EXOSC5, EXOSC8, EXTL1, F2RL2, F2RL3, FAM110D, FAM174B, FAM228B, FAM8A1, FANCG, FANCI, FANK1, FAR1, FAR2, FARSB, FASTKD2, FASTKD4, FASTKD5, FBL, FBXL22, FBXL6, FBXO22, FBXO32, FBXO4, FCN3, FDX1, FGFR2, FGGY, FIGN, FIGNL1, FKBP11, FKBP4, FKBPL, FNIP2, FRMD4B, FSD2, FTSJ1, FYB2, FZD2, FZD7, G3BP1, GAL3ST1, GALC, GALNT13, GALNT17, GAMT, GARRE1, GART, GATAD2A, GATC, GCDH, GEMIN7, GET4, GGCT, GINS4, GIPR, GJA1, GLA, GLB1, GLB1L3, GLRX, GLRX3, GMFB, GMNN, GNAI3, GNG7, GNL2, GNL3, GNL3L, GNS, GOLGA1, GOT1, GPATCH4, GPR183, GPR61, GPS2, GPX1, GPX3, GRHL3, GRIA3, GRPEL2, GSPT1, GSR, GSTK1, GSTM4, GTF2F2, GTF3A, GTF3C4, GTPBP4, GYS1, H1-6, H2BC3, HAT1, HAUS2, HAUS6, HAUS7, HAUS8, HAX1, HBS1L, HEATR1, HELZ, HGSNAT, HHLA1, HINT3, HIPK2, HJURP, HMGCL, HMMR, HMOX2, HNRNPAB, HPRT1, HPS3, HRAS, HRC, HROB, HS2ST1, HSD17B14, HSD17B4, HSP90AB1, HSPA14, HSPA4, HSPA8, HSPA9, HSPB2, HSPE1, HSPH1, HTATIP2, HYI, ICAM3, ICAM5, ICMT, IDH2, IDI1, IFI16, IFI27L1, IFI30, IFT38, IFT43, IGF2BP2, IGSF3, IL23A, ILF2, IMMP1L, INKA2, INSRR, INTS13, IPO7, IPPK, IRAG1, IRAK1, ISG20L2, ISOC2, ITFG1, ITGAE, ITPA, ITPK1, IWS1, JTB, JUP, KANSL1L, KCNA5, KCNAB1, KCNH1, KCNIP2, KCNK5, KCTD1, KCTD14, KHNYN, KIAA1671, KIF11, KIF20B, KIF23, KIF2A, KIFAP3, KLHL20, KLHL27, KLKB1, KRABD2, KRCC1, KRR1, L3MBTL2, LAGE3, LAMB2, LAMC1, LAMP1, LAMTOR1, LANCL2, LDHD, LEO1, LETMD1, LGI2, LGMN, LGR4, LHPP, LLPH, LMF1, LPCAT4, LPIN2, LPL, LRCH1, LRRC42, LSM12, LSM3, LSM4, LTBP1, LTV1, LYPLA2, LYPLAL1, MAGEF1, MAGOH, MAGOHB, MAK16, MALSU1, MAN1B1, MAN2C1, MANF, MAP3K3, MAPK14, MAPKAP1, MAPKAPK2, MASP1, MASTL, MAT2B, MB21D2, MBD5, MCCC2, MCF2L2, MCM10, MCMBP, MDN1, MEA1, MED12, MED22, MEPE, METTL1, METTL16, METTL8, MGAT3, MGMT, MID1, MIGA2, MINDY1, MIX23, MLEC, MMADHC, MND1, MNMIP1, MOB4, MON1A, MON2, MORF4L2, MOSPD1, MOV10, MPC2, MPDU1, MPHOSPH6, MPI, MPP7, MPPE1, MPPED2, MPST, MRM1, MRM2, MRM3, MRPL13, MRPL16, MRPL17, MRPL18, MRPL19, MRPL22, MRPL27, MRPL3, MRPL35, MRPL37, MRPL4, MRPL42, MRPL47, MRPL51, MRPL58, MRPS10, MRPS11, MRPS16, MRPS17, MRPS18A, MRPS18B, MRPS18C, MRPS23, MRPS28, MRPS35, MRPS7, MSH6, MSN, MSRB2, MTCH2, MTHFD1L, MTHFD2, MTHFR, MTX1, MXI1, MXRA8, MYH6, MZT2A, NAA15, NACC1, NAE1, NASP, NAT10, NAT14, NCAPD3, NCAPG, NCAPG2, NCAPH2, NCBP1, NCCRP1, NCKAP1, NCLN, NDRG2, NDUFA9, NDUFAB1, NDUFAF2, NDUFAF4, NDUFB5, NDUFB6, NDUFC2-KCTD14, NEO1, NETO1, NEU1, NHLRC3, NID2, NIP7, NISCH, NMNAT1, NOC3L, NOCT, NOL10, NOL11, NOL6, NOL7, NOLC1, NOP2, NOP58, NOP9, NOS3, NR2C2AP, NRBP1, NSL1, NSUN2, NTMT1, NUBP2, NUCB1, NUCB2, NUCLEOLIN, NUDCD1, NUDCD2, NUDT15, NUP153, NUP35, NUP88, NUP98, NUS1, OAT, OBSCN, ODF2L, OGFOD1, OPN3, ORAI3, ORC6, ORMDL3, OSBPL6, OSTF1, OTULINL, PAFAH1B2, PALD1, PALLD, PALM2AKAP2, PAN2, PANX2, PAPPA2, PAQR3, PAQR6, PARP16, PBXIP1, PCID2, PCIF1, PCK2, PCMT1, PCMTD1, PCYOX1L, PDCD10, PDCD4, PDE12, PDE8B, PDIA4, PDIA6, PDP2, PDSS1, PDZRN3, PELI1, PEX3, PFAS, PFDN2, PFKP, PFN1, PGAM5, PGGHG, PGM5, PHAX, PHF5A, PHKB, PHLDB3, PI4K2A, PIAS1, PIK3CB, PINX1, PIR, PKIA, PKMYT1, PLA2G6, PLAAT1, PLAAT5, PLCB1, PLCD1, PLCE1, PLCL2, PLEKHA4, PLEKHA6, PLEKHA7, PLK1, PLOD1, PLVAP, PLXNA4, PMAIP1, PMF1, PMM2, PNO1, PNPT1, PNRC1, POLA2, POLR1C, POLR1D, POLR2K, POLR3H, POLR3K, POMP, POP1, POP7, PPA1, PPIB, PPIL1, PPP1R13L, PPP1R1A, PPP1R3F, PPP2CA, PPP2R2C, PPP3CC, PPT1, PRCP, PRELID3B, PRKX, PRORP, PRPF19, PRPF40A, PRPS2, PRSS23, PSD4, PSMA2, PSMA3, PSMA4, PSMA5, PSMB2, PSMB4, PSMB7, PSMC2, PSMC3, PSMC4, PSMC6, PSMD11, PSMD13, PSMD2, PSMD3, PSMD6, PSME3, PSME4, PSMG4, PTBP3, PTGES3L, PTPN11, PTPN2, PTPRM, PTRH2, PTTG1, PUM3, PUS1, PUS3, PWP1, PWP2, PYCR1, QKI, QRICH2, QSOX1, QTRT1, RAB20, RAB38, RAB5C, RAB5IF, RABGAP1, RABGGTB, RAD1, RAD18, RAD54L, RANBP2, RAP2B, RARS1, RBFOX2, RBKS, RBL2, RBM3, RBM42, RBM5, RCC2, RCL1, RCOR3, RDH11, RECQL, RECQL4, RER1, RFC2, RGL1, RGL2, RGS19, RHBDD3, RHOA, RIGI, RILPL1, RING1, RIOX1, RNASEH1, RNF114, RNF146, RNF149, RNF168, RNPS1, RPA3, RPF2, RPL22L1, RPL36AL, RPL41, RPN1, RPP30, RPP38, RPS26, RPS5, RRAGD, RRP1, RRP12, RRP15, RRS1, RSL1D1, RSPH3, RTL5, RWDD2A, S1PR1, SARNP, SCFD2, SCN7A, SCNN1G, SCRN2, SCYL3, SDC1, SDF2L1, SEC61A1, SEH1L, SELENBP1, SELENOS, SERP1, SERPING1, SERTAD2, SETBP1, SETDB2, SF3A1, SF3A3, SF3B3, SFRP5, SFT2D1, SGSM2, SGSM3, SGTA, SH2B3, SH3BGRL, SH3BGRL2, SH3GL1, SH3GLB1, SH3GLB2, SH3PXD2B, SH3RF2, SHC1, SHPK, SIAH3, SIRPA, SIVA1, SLC1A5, SLC25A10, SLC25A19, SLC25A32, SLC25A33, SLC25A37, SLC27A1, SLC27A4, SLC28A2, SLC2A10, SLC2A3, SLC2A6, SLC30A3, SLC35A1, SLC35A4, SLC35A5, SLC35B1, SLC35H1, SLC38A5, SLC39A3, SLC39A4, SLC41A1, SLC43A3, SLC5A12, SLC67A1, SLC71A2, SLC7A4, SLC7A5, SLF1, SLIT2, SMARCA5, SMARCAD1, SMPD1, SMPD4, SMYD5, SNAP23, SNED1, SNRPA1, SNRPC, SNRPD1, SNRPD2, SNRPE, SNRPF, SNRPG, SNTA1, SNX13, SNX14, SNX5, SNX8, SOD1, SPAG16, SPART, SPATA20, SPATA7, SPC25, SPINK4, SPOPL, SPTB, SPTLC1, SPTLC2, SRA1, SRFBP1, SRP19, SRPRB, SRRT, SRSF3, SRSF7, SS18L2, SSNA1, SSR1, SSU72, SSX2IP, STARD5, STARD8, STIM2, STN1, STOX1, STX5, SUB1, SUCLG1, SUGP2, SUGT1, SULT1A1, SUMF1, SUPT16H, SUPT4H1, SUPT7L, SUPV3L1, SURF4, SUSD3, SUV39H2, SYDE2, SYNCRIP, SYNE2, SYNJ2BP-COX16, SYTL5, TACC3, TAF11, TAF9, TALDO1, TANC2, TAPT1, TARS1, TBCB, TBCK, TC2N, TCF19, TCF25, TCOF1, TEDC2, TELO2, TENT2, TESMIN, TET1, TET2, TEX30, TFAM, TFB2M, TFRC, THAP1, THNSL2, THOC6, TIGAR, TIMM44, TKT, TLNRD1, TMBIM6, TMED2, TMED4, TMEM100, TMEM101, TMEM106B, TMEM11, TMEM116, TMEM147, TMEM161A, TMEM165, TMEM245, TMEM39B, TMEM41A, TMEM43, TMEM70, TMEM79, TMLHE, TMPRSS4, TMSB10, TMTC3, TMUB2, TMX4, TNIP2, TNNI3, TNNT2, TNPO1, TOB1, TOMM70, TOP1, TOR1A, TP53RK, TPM3, TPMT, TPRKB, TRA2B, TRAF1, TRIAP1, TRIM28, TRIM65, TRIM68, TRIOBP, TRIP13, TRIQK, TRMT1, TRMT112, TRMT61A, TRNT1, TRO, TRPM4, TSC22D4, TSFM, TSN, TSPAN17, TSPAN18, TSPAN2, TSPAN31, TSR2, TTC1, TTC23, TTF1, TTLL1, TTLL12, TUBB, TULP1, TUSC3, TXLNA, TXN, TXNDC17, TXNDC9, TXNL1, TYW3, UBA52, UBE2C, UBE2D1, UBE2D3, UBE2T, UBE3B, UBR7, UBTD1, UCHL3, UCHL5, UCK2, UCKL1, UFD1, UPK2, URB1, URB2, USH1G, USP1, USP2, USP40, USP5, UTP11, UTP14A, UTP15, UTP18, UTP20, UTP4, UTP6, VAMP2, VARS1, VBP1, VIPR2, VMAC, VPS18, VPS33A, VPS41, WARS2, WASF1, WDCP, WDR1, WDR13, WDR35, WDR4, WDR43, WDR46, WDTC1, WNT11, XPO5, XRCC6, YARS1, YARS2, YDJC, YEATS4, YIF1A, YJU2, YKT6, YME1L1, YPEL5, YTHDF1, YTHDF2, YWHAZ, ZBTB4, ZC3H12B, ZC3H15, ZC3HC1, ZCCHC10, ZCCHC17, ZCCHC9, ZDHHC12, ZDHHC16, ZDHHC3, ZER1, ZFP3, ZFPM1, ZFTRAF1, ZFYVE1, ZFYVE16, ZIK1, ZMPSTE24, ZNF135, ZNF146, ZNF185, ZNF202, ZNF251, ZNF302, ZNF415, ZNF418, ZNF454, ZNF503, ZNF527, ZNF554, ZNF555, ZNF576, ZNF593, ZNF615, ZNF622, ZNF652, ZNF654, ZNF668, ZNF697, ZNF700, ZNF710, ZNF750, ZNF763, ZNF772, ZNF805, ZNF83, ZNF845, ZNF879, ZNFX1, ZNHIT3, ZNRD2, ZSCAN30
Column: Table1.csv--DEGs_for_early_cardiac_specification
Caption: from the Bioconductor project for R with standard procedures (Smyth, 2004; R Core Team, 20**1**)  DEGList.csv includes all detected stage-specific DEGs  Click here for additional data file

Genes (36): AMBP, ANKRD6, ATP1B1, ATP5MC3, DAPK2, DCUN1D4, DIO1, DOP1A, EYA2, FBXW10B, FRMPD1, HLA-DQA1, IL40, KAT2B, KCNJ2, LEAP2, MPDZ, NDUFA2, NEK11, ORAI1, PBLD, RCAN2, SAMD13, SERPINA1, SERPINA5, SLC16A1, SLC1A4, SLC25A11, SLC38A4, SLC3A1, SLC7A9, SMARCD2, TKTL1, TPD52L1, WNT5B, ZNF581
Column: Table1.csv--DEGs_for_late_cardiac_specification
Caption: from the Bioconductor project for R with standard procedures (Smyth, 2004; R Core Team, 20**1**)  DEGList.csv includes all detected stage-specific DEGs  Click here for additional data file

Genes (205): ACIN1, ADAMTS5, ADAMTS8, ADAT2, AKAP6, ANAPC4, ANGEL1, ANGEL2, ANKH, ANO10, AP3B1, ARFIP2, ASB11, ATMIN, ATP5F1A, BDH1, BLTP3B, BOD1, BRD7, BTD, C14orf180, CABP5, CASQ2, CCDC138, CCDC160, CCDC7, CCDC71L, CCDC88C, CCNJ, CD74, CHD4, CIAPIN1, CLDN19, COL3A1, COX11, CPSF3, CPT2, CRYAB, CSTF2T, CXCL14, DEPP1, DGKH, DNAAF10, DNAJA4, DNAJC14, DOCK1, EGLN3, EIF3E, ELAC1, ERCC8, ERGIC1, ERI2, EXTL2, FAM117A, FGF12, FH, FOXRED1, FRY, FXR1, GAS6, GEN1, GLOD4, GLT1D1, GLYR1, GPAM, GPR87, GSTM3, GYG2, HARS2, HEMK2, HJV, HMGCLL1, HSD17B8, INHA, INPP5B, ITIH5, ITPKB, JAGN1, JAK1, KATNIP, KLHL12, LBH, LDAH, LMOD3, LPCAT2, LRRCC1, LSM14A, MAP2K6, MAP3K7, MAPRE2, MBNL2, MED20, MFAP4, MMS19, MOCS1, MPP1, MRE11, MRPL10, MRPS25, MRPS30, MRPS5, MTIF2, MTOR, MXRA5, NAA30, NCAM1, NDST3, NMB, NME6, NRAP, NSMCE4A, NUP43, OLA1, OXNAD1, PABPC3, PABPN1, PCOLCE2, PDE3B, PEG10, PHF6, PLCG2, PLEKHH1, PLEKHH3, PLK2, PLPP7, PMPCB, PNN, POFUT3, PPP2R2A, PPWD1, PROCR, PRSS37, PSME3IP1, QNG1, RAB11FIP4, RAB27B, RAB4A, RAB9B, RBM26, RNF122, RPS18, SCG2, SEMA4G, SERPINI1, SETD6, SF3B1, SFXN2, SGCD, SLC27A3, SLC30A9, SLC38A9, SLITRK6, SMARCA2, SMPD2, SNX33, SPHK2, SPHKAP, SPOCK1, SRPK3, ST13, ST6GALNAC3, ST8SIA6, STARD3NL, STK26, STK4, STYX, SUDS3, SYNE4, SYNM, TAF1B, TDP2, THOC1, THOC2, THOC5, TIAL1, TIMELESS, TLCD4, TMEM117, TMEM140, TMEM209, TMX3, TRPS1, TTC38, TUBD1, TYW2, TYW5, UBE3D, UGDH, UPF3B, USP46, VTI1A, WDPCP, WDR70, XPO1, XYLB, ZBTB40, ZNF138, ZNF280B, ZNF3, ZNF443, ZNF485, ZNF766, ZNF780A, ZNF791, ZNG1A
Column: Table1.csv--DEGs_for_early_cardiac_maturation
Caption: from the Bioconductor project for R with standard procedures (Smyth, 2004; R Core Team, 20**1**)  DEGList.csv includes all detected stage-specific DEGs  Click here for additional data file

Genes (960): ABAT, ABCA3, ABCC4, ABHD14A, ACAN, ACAP3, ACBD7, ACOT11, ACOT2, ACSM3, ACTG1, ACTL6B, ACTN2, ADAMTS19, ADAP1, ADCYAP1, ADGRA1, ADGRB3, ADGRF5, ADGRG1, ADGRL3, ADORA2B, AFM, AGAP1, AGAP2, AGAP3, AGPAT4, AGTPBP1, AHI1, AIF1, AK7, AKR7A2, ALDH1A3, AMN1, AMPD2, AMPH, ANGPTL1, ANGPTL7, ANKRD13B, ANKRD46, ANKS1B, ANO8, AP1M1, AP3B2, AP4B1, APBA1, APBA2, APBB2, APBB3, APC, APC2, APLP1, ARHGAP21, ARHGEF26, ARHGEF7, ARK2C, ARL13B, ARL6, ARVCF, ASIC4, ASPNAT, ASRGL1, ATCAY, ATE1, ATG4B, ATL1, ATP1A3, ATP5F1C, ATP6V0E2, ATP6V1B1, ATP6V1C2, ATP6V1G2, ATP9A, ATRNL1, B3GAT1, B3GAT2, B4GALNT1, B4GALNT4, BAG6, BAIAP2, BAIAP3, BASP1, BCL7A, BEST1, BICDL1, BLCAP, BMPR1B, BRME1, BRSK1, BRSK2, BSN, BTBD17, BTBD8, BTG3, C14orf39, C1QL4, C1QTNF3, C1QTNF5, C3orf52, C3orf70, C9orf72, CA9, CABP7, CACNA1B, CACNA1E, CACNA1H, CACNA2D2, CACNG4, CADM2, CADM3, CALB2, CALY, CAMK1D, CAMK2N1, CAMK2N2, CAMK4, CAMKV, CAPS2, CARMIL3, CASP7, CASQ1, CASTOR2, CBARP, CCDC157, CCDC88A, CCK, CCNO, CD93, CDC25B, CDC42EP4, CDH12, CDH20, CDH23, CDH24, CDH4, CDH6, CDH7, CDHR1, CDK20, CDK5R1, CDKN2C, CDKN2D, CDO1, CDON, CDS2, CDYL2, CELF3, CELF4, CELF5, CELF6, CELSR2, CELSR3, CEND1, CEP104, CEP164, CEP170, CEP19, CEP250, CEP41, CEP95, CERK, CFAP126, CFAP157, CFAP418, CFAP47, CFAP96, CHD7, CHGB, CHODL, CHRDL1, CHRNA3, CHRNB2, CHRNB3, CHSY3, CIAO3, CIBAR2, CILP2, CIMIP1, CKB, CLASP2, CLCA2, CLCN3, CLCN6, CLEC18B, CLEC19A, CLEC3A, CLEC4F, CLRN1, CLSTN3, CLTRN, CLVS1, CLVS2, CNIH2, CNPY4, CNR1, CNRIP1, CNTN1, CNTN2, CNTNAP1, COBLL1, COG7, COL11A1, COL24A1, COL25A1, COL2A1, COL8A2, COL9A1, COL9A2, COL9A3, CORIN, CORO1A, CORO2B, COXFA4L2, CPLX2, CPLX3, CPVL, CRABP1, CRACD, CRB1, CRMP1, CSGALNACT2, CSK, CSPG4, CSTA, CSTPP1, CTBP1, CTIF, CTNND2, CXCL12, CXCR4, CYP1B1, CYRIA, CYTL1, DACH1, DACH2, DAPL1, DCAF12L2, DCAF7, DCHS1, DCHS2, DCLK2, DCT, DCTN4, DCX, DDB2, DDR1, DDRGK1, DGCR2, DIP2C, DIPK1C, DIRAS1, DIRAS2, DISC1, DISP3, DKKL1, DLG4, DNAJC12, DNER, DNM1, DOK1, DOK5, DPY19L1, DPYSL2, DPYSL4, DPYSL5, DSG1, DSG3, DTX4, DVL1, DYNC1H1, DZIP1, ECEL1, EFNA2, EFNA3, EFNA5, EFNB1, EFR3B, ELAVL2, ELAVL3, ELAVL4, ELP1, EMILIN3, EML1, ENHO, ENKUR, ENO2, ENO4, ENPP2, EPCIP, EPHA5, EPHA6, EPHA8, EPSTI1, EPYC, ESAM, ESPN, EZH2, F12, FABP7, FAM107A, FAM117B, FAM131A, FAM13C, FAM168A, FAM168B, FAM171A2, FAM171B, FAM184B, FAM219A, FAM220A, FAM241B, FAM43B, FAM50A, FAM89B, FAT3, FBLL1, FBXL2, FBXO42, FBXW7, FEZ1, FEZF2, FGF9, FGFRL1, FIBIN, FLRT1, FMNL2, FOXG1, FRRS1L, FSD1L, FSTL4, FSTL5, FUT9, FYN, FZD3, FZD9, FZR1, GABBR2, GAL3ST4, GAP43, GDAP1L1, GDF10, GDF5, GDI1, GFOD2, GGH, GLRA2, GMIP, GNB2, GNB3, GNE, GNG2, GNG3, GNRH1, GPC2, GPC5, GPI, GPM6A, GPNMB, GPR137B, GPR149, GPR153, GPR161, GPR173, GPR85, GPRASP1, GPSM1, GPSM2, GRIA1, GRIA2, GRIK2, GRIK3, GRIP1, GRK2, GRM2, GSG1, GSK3B, GUCA1A, HABP4, HCN3, HEXD, HK2, HNMT, HOATZ, HPCAL4, HPS4, HSPA13, HSPA4L, HTR2C, ICA1L, IER5, IFITM10, IFT122, IFT27, IGFBP2, IGFBPL1, IGLON5, IGSF9, IMPG2, INA, INPP5E, IP6K1, IP6K2, IPMK, IQCC, IRGQ, ISLR2, ITGB3, ITGB8, ITGBL1, IVL, JAM2, JAM3, JMJD7-PLA2G4B, KAT5, KBTBD11, KCNA2, KCNA3, KCNB2, KCNK10, KCNK3, KCTD16, KCTD7, KDM3A, KDM5C, KIAA0408, KIAA1549, KIAA1549L, KIF21B, KIF3A, KIF3C, KIF5A, KIF5C, KIRREL2, KLHDC10, KLHDC8A, KLHL1, KLHL35, KLHL8, KMT5A, KREMEN1, KRT1, KRT13, KRT14, KRT15, KRT16, KRT4, KRT6A, KRT6B, KRTDAP, L1CAM, LCOR, LDB3, LIN52, LINGO3, LLGL1, LMBR1L, LMO7, LMTK3, LONRF2, LOXL3, LPAR2, LPAR4, LRATD1, LRCH2, LRFN2, LRFN3, LRP2, LRRC10B, LRRC4B, LRRC4C, LRRC55, LRRC56, LRRFIP1, LRRIQ1, LRRN2, LRRTM2, LRRTM4, LSM11, LY6H, MAB21L1, MAB21L2, MAGEE1, MAGEL2, MAL, MAP1B, MAP1LC3A, MAP1LC3C, MAP2, MAP3K10, MAP6, MAPK11, MAPK8, MAPK8IP1, MAPK8IP2, MAPT, MARCKS, MAST1, MATCAP1, MATN1, MATN2, MATN3, MATN4, MCF2L, MCHR1, MDH1, ME3, MEAF6, MEGF9, MEX3B, MIB1, MKRN3, MLLT11, MMP16, MMP17, MMRN1, MORN5, MPP2, MPP3, MPPED1, MSANTD4, MSI1, MSI2, MSTN, MT3, MTCL3, MTMR4, MTMR7, MYEF2, MYH3, MYL12A, MYO16, MYPN, MYT1, NANOS1, NAPB, NBEA, NBL1, NCAN, NCK2, NDP, NDRG4, NDUFB1, NECAB2, NEFL, NEFM, NEIL2, NEK2, NELL2, NEXMIF, NFASC, NGRN, NHSL1, NKAIN1, NKAIN3, NKAIN4, NKTR, NLGN1, NLGN2, NLRP1, NMNAT2, NNAT, NOL3, NOL4, NOTCH1, NPRL2, NRCAM, NRN1, NRXN1, NRXN2, NSD3, NSG2, NTNG2, NTRK1, NUDT3, NXPH4, NYAP1, OAF, OC90, OCA2, OGFR, OLFM3, ONECUT2, OPRK1, OPTC, ORAI2, OSBPL2, OTOR, P2RX3, P3H1, PACS2, PAFAH1B1, PAFAH1B3, PAK3, PAK5, PALM, PARP6, PBK, PBRM1, PCBP4, PCCA, PCDH8, PCDHA2, PCDHA3, PCDHA4, PCDHA6, PCDHA8, PCDHA9, PCDHB2, PCDHB3, PCDHGA3, PCDHGC4, PCNT, PCP4, PCP4L1, PCSK2, PDC, PDIA2, PDRG1, PENK, PER3, PEX5, PEX5L, PFKFB3, PGM2L1, PHC2, PHF11, PHF14, PHF2, PHLPP2, PHTF1, PHYHIP, PHYHIPL, PIGX, PIK3R3, PITPNM1, PJA1, PKD1, PKN1, PLCH1, PLCH2, PLEKHA1, PLEKHG1, PLK3, PLOD3, PLPPR2, PLSCR5, PLTP, PMEL, PMP2, PNMA1, PNMA2, PODXL2, POPDC2, PPFIA2, PPFIA3, PPP2R5B, PRDM13, PRDM2, PREPL, PRKACB, PRMT2, PRPH, PRR7, PRRC2B, PRRT2, PRSS53, PRSS56, PSD2, PTCHD4, PTER, PTGDS, PTH2, PTHLH, PTK2, PTPDC1, PTPRN, PTPRN2, PTPRO, PTPRS, PTPRU, PUM1, RAB24, RAB30, RAB33A, RAB39B, RAB3A, RAB6A, RAB6B, RAB8B, RAD9A, RADX, RAF1, RALGDS, RASA4, RASSF1, RBM10, RBM14, RBM4B, RBMS1, RBP1, RBP3, RBSN, RCOR2, REC8, REEP2, RELCH, REM2, REPIN1, RERE, RET, RETREG2, RFTN2, RGS12, RGS20, RGS7BP, RGS8, RHCG, RHPN1, RIIAD1, RIMBP2, RIMS3, RIMS4, RLF, RNF115, RNF144A, RNF157, RNF169, RNF175, RNF19B, RNF40, RNGTT, ROBO2, RPAIN, RPE65, RPS6KL1, RSAD1, RSBN1, RSPH1, RSPH14, RSPH9, RSPRY1, RTL6, RTN1, RTN3, RTP4, RUFY2, RUFY3, RUNDC3A, RUNDC3B, RUSC2, S100A9, S100B, SAMD12, SAMD14, SAMD8, SANBR, SARM1, SAXO2, SAXO4, SBK1, SCAMP5, SCARB2, SCD5, SCLT1, SCN2A, SCN3A, SECISBP2, SEMA6C, SESTD1, SEZ6L, SGSM1, SH2D7, SH3BP2, SHF, SHISAL1, SHROOM2, SIRT2, SLC12A7, SLC16A2, SLC17A6, SLC18A2, SLC1A2, SLC22A17, SLC23A2, SLC24A5, SLC25A29, SLC2A1, SLC32A1, SLC35E2B, SLC39A12, SLC39A6, SLC4A8, SLC66A1, SLC9A6, SLCO5A1, SLIT1, SLITRK1, SLITRK2, SLITRK5, SMAP2, SMARCA4, SMARCB1, SMIM29, SMPD3, SNAP91, SNCG, SNORC, SORCS1, SORCS2, SPAG17, SPAG9, SPAST, SPATA18, SPIRE2, SPOCK2, SPRR1A, SPRR1B, SPTBN2, SRGAP1, SRGAP3, SRRM3, SS18L1, SSBP4, SSTR2, ST18, ST3GAL1, ST8SIA2, ST8SIA4, STARD9, STMN1, STMN2, STMN4, STON2, STOX2, STX1A, STXBP1, STXBP5L, SULT4A1, SVOP, SYBU, SYNGR3, SYNPR, SYP, SYT11, SYT13, SYT4, SYT5, TAGLN3, TBC1D10B, TBC1D12, TBC1D14, TBC1D9, TCEAL2, TCEAL5, TCEAL7, TCERG1L, TCFL5, TCTN2, TDRKH, TECPR1, TEKT1, TH, THSD7A, TIGD3, TLCD3B, TM4SF18, TMCC2, TMED8, TMEFF2, TMEM108, TMEM121B, TMEM130, TMEM132A, TMEM145, TMEM14A, TMEM151A, TMEM151B, TMEM158, TMEM178B, TMEM179, TMEM231, TMEM35A, TMEM51, TMEM59L, TMEM81, TMOD2, TMTC2, TMTC4, TNFAIP8, TNFRSF25, TNPO2, TNRC6C, TOP2B, TOR2A, TPPP, TPPP3, TRDMT1, TREX1, TRIB3, TRIM62, TRIM9, TRPM3, TSPAN11, TSPAN19, TSPAN4, TSPAN7, TTC29, TTLL7, TTYH1, TUB, TUBA1A, TUBB4A, TXK, TXNDC16, TYR, TYRP1, UBA1, UBE2QL1, UBXN2A, UCMA, UCN, ULK2, UNK, USP11, VANGL2, VAV2, VPS37D, VSTM2B, WDR17, WDR27, WDR47, WDR82, WDR90, WFIKKN2, WHRN, WIF1, XKR4, XKR7, YEATS2, ZCCHC12, ZCCHC18, ZCCHC7, ZDHHC1, ZDHHC17, ZFP1, ZFP37, ZMYND10, ZNF157, ZNF300, ZNF324, ZNF324B, ZNF423, ZNF428, ZNF521, ZNF782, ZNF793, ZNF821, ZNRF2, ZXDC, ZZEF1
Column: Table1.csv--DEGs_for_late_cardiac_maturation
Caption: from the Bioconductor project for R with standard procedures (Smyth, 2004; R Core Team, 20**1**)  DEGList.csv includes all detected stage-specific DEGs  Click here for additional data file

Paper: PMC4804722
